Gene lists read by software from the paper's tables and supplementary files (Rummagene). Names were converted to human gene symbols, whatever the organism studied; row order is not kept.

Genes (262): ACVR1, ACVR1B, ACVR1C, ACVR2A, ACVR2B, ACVRL1, ADAM10, ADAM17, AKT1, AKT1S1, AKT2, APAF1, APH1A, APH1B, ARL11, ARRDC1, ATM, ATR, AURKA, BAD, BCL2, BCL2L1, BMP10, BMP15, BMP2, BMP3, BMP4, BMP5, BMP6, BMP7, BMPR1A, BMPR1B, BMPR2, BRAF, BRCA1, BRCA2, CASP10, CASP3, CASP6, CASP7, CASP8, CASP9, CCNA1, CCNB1, CCND2, CCNE1, CDC25A, CDH1, CDK1, CDK2, CDK4, CDK6, CDKN1A, CDKN1B, CDKN2A, CHEK1, CHEK2, CHUK, CIRSR, CSF1, CSF1R, CTBP1, CTBP2, CUL1, CXCL8, CXCR1, CXCR2, DAB2, DIRAS3, DLEC1, DLL1, DLL3, DLL4, DPH1, DTX1, DTX2, DTX3, DTX3L, DTX4, E2F1, E2F2, E2F3, E2F4, E2F5, E2F6, E2F7, E2F8, EGFR, EIF4E, EP300, ERBB2, ERBB3, ERBB4, FANCF, FAS, FBXW7, FGF1, FGFR1, FOLR1, FOLR2, FOLR3, FOXO1, FOXO3, GDF1, GDF11, GDF2, GSK3B, HDAC1, HDAC2, HEY1, HEY2, HEYL, HIF1A, HLA-G, IGF1, IGF1R, INHA, INHBA, INHBB, INHBC, INHBE, ITCH, ITGAV, ITGB3, IZUMO1R, JAG1, JAG2, JAK1, JAK2, KDM5A, KDR, KIT, KRAS, LFNG, MAML1, MAML2, MAML3, MAP2K1, MAP2K2, MAP2K3, MAP2K4, MAP2K5, MAP3K1, MAP3K2, MAP3K3, MAP3K4, MAP3K5, MAPK1, MAPK12, MAPK14, MAPK3, MAPK4, MAPK6, MAPK7, MAPK8, MAPK9, MDC1, MDM2, MFNG, MLH1, MLST8, MMP1, MMP10, MMP11, MMP12, MMP13, MMP14, MMP15, MMP16, MMP17, MMP19, MMP2, MMP21, MMP24, MMP25, MMP26, MMP27, MMP28, MMP3, MMP7, MMP9, MSH2, MTOR, NCOR2, NCSTN, NFKB1, NFKB2, NODAL, NOTCH1, NOTCH2, NOTCH3, NOTCH4, NUMB, NUMBL, OPCML, PARP1, PDGFA, PDGFB, PDGFRA, PDGFRB, PEG3, PIK3CA, PIK3R1, PIK3R2, PLAGL1, PSEN1, PSEN2, PSENEN, PTEN, PTK2, RAB25, RAD51, RAF1, RASSF1, RB1, RBL1, RBL2, RBPJ, RBPJL, RHEB, RICTOR, RPS6, RPS6KA1, RPS6KA2, RPS6KB1, RPS6KB2, RPTOR, SLC19A1, SMAD1, SMAD2, SMAD3, SMAD4, SMAD5, SMAD6, SMAD7, SMAD9, SNW1, SPARC, SPEN, SPTBN1, SRC, STAT1, STAT2, STAT3, STAT5A, STAT5B, TERT, TGFB1, TGFB2, TGFB3, TGFBR1, TGFBR2, TGFBR3, TGFBRAP1, TP53, TP53BP1, TSC1, TSC2, VEGFA, VEGFB, WWOX, ZFYVE9
Column: 41598_2022_17791_MOESM5_ESM.xlsx-RET_co-occurred_mutations-Gene_A
Caption: list of co-occurring alterations associated with RET aberrations in individual pathway in Supplementary Table **S4**  Supplementary Table 4

Paper: PMC9386015
